Paper: PMC3899295
Source: Rummagene, which extracts columns of genes from supplementary tables. Genes are given as human symbols even where the study used another organism, and not in the table's order.

Column: pone.0086619.pdf-1-Cluster_1
Genes (21): GZMB, STK39, KLRC3, RASGRP1, POLR1B, HEG1, TMEM116, PPIE, GSDMB, IKZF2, PCNT, PRKACB, MRPL1, ABLIM1, CD244, CETN3, RALGDS, NUP37, NCALD, TLE5, TNIK

Column: pone.0086619.pdf-1-Unnamed_1
Genes (22): SH2D1B, HLA-DQA1, PATJ, MAGEH1, IKZF2, NKG7, TC2N, CDCA7, PRKACB, LCK, ST6GALNAC6, IL32, MCM7, DYRK2, CD96, FCER1A, MLLT3, CBLB, MRPL1, KCNA3, SPN, GNLY

Column: pone.0086619.pdf-1-Unnamed_2
Genes (19): XCL2, CTLA4, KIR2DL1, XPO5, TNIK, IL5RA, CYSLTR2, SEPTIN11, KLRC2, XCL1, TMEM116, HACD3, ITGA4, GPR162, NFATC2, MYBL1, CCR4, CD28, PRSS21

Column: pone.0086619.pdf-1-Unnamed_3
Genes (22): GZMK, CD38, ABLIM1, LAT, GATA3, CD3E, FKBP4, TARP, SAMD3, ITGA4, NID1, SSBP3, CTSW, IL5RA, LCK, PRKACB, IL2RB, CX3CR1, HDC, IL32, PALM2AKAP2, CD3D

Column: pone.0086619.pdf-1-Unnamed_4
Genes (22): RORA, LCK, DDX1, RUVBL1, MFHAS1, MLC1, XCL1, XCL2, PRF1, CCR4, MYBL1, DOK2, MAF, GZMA, PEX11A, SMAD7, CSF1R, MCM4, UNG, PTPN4, GPR15, GNLY

Column: pone.0086619.pdf-1-Unnamed_5
Genes (20): ABI3, MRAS, OLFM1, CD244, IKZF2, DDX31, TEX10, POLR1A, GPR171, NUP205, TNIK, HEATR1, KIR2DS1, LYNX1, PIK3C2B, EEFSEC, TKTL1, GSDMB, KLF12, GNLY

Column: pone.0086619.pdf-1-Cluster_2
Genes (18): KCNE1, PFKFB2, RASGEF1A, FKBP5, CD177, TPST1, BCAT1, CRISPLD2, ECHDC3, OLAH, GRB10, APBB2, ADM, CA4, ALOX15B, VSIG4, CA12, IL18R1

Column: pone.0086619.pdf-1-Unnamed_7
Genes (14): OLAH, CD163, ADAMTS2, FLT3, CD177, RASGEF1A, VSIG4, FKBP5, ASPH, IL1R2, IL18R1, APBB2, PFKFB2, DAAM2

Column: pone.0086619.pdf-1-Cluster_3
Genes (17): DRP2, SPATS1, GP2, CHST1, FBN1, OR10J1, NTRK2, TRPV4, OR56A1, ADRA2A, KLK13, DYRK3, SEC14L2, PSORS1C2, TBX5, WFDC1, THY1

Column: pone.0086619.pdf-1-Unnamed_9
Genes (15): SPRY4, WFDC1, ZCCHC13, MALL, CPLX4, OR12D2, HSD17B2, PTHLH, NR2F2, USP17L2, ST8SIA5, NNAT, ST8SIA2, KCNK10, DMP1

Column: pone.0086619.pdf-1-Cluster_4
Genes (20): HFE, ARHGAP29, IL13RA1, KLHL8, SEC24D, TMEM119, TRIO, FEZ2, TREX2, ZNF396, CRISPLD2, CNR1, EDA2R, SYCP2, CCDC62, ZNG1E, RNF175, ITGB3BP, RPS27L, SLC10A1

Column: pone.0086619.pdf-1-Unnamed_11
Genes (22): KLF9, FOXC1, FMN1, MYO10, TIMP4, HYLS1, EPCAM, LPL, ARL1, BMPR2, ZNF613, MCEMP1, ACSL3, SLC3A1, CNGA4, INHBB, F8, HPGD, IL33R, USP37, KCNMA1, BRCA2

Column: pone.0086619.pdf-1-Unnamed_12
Genes (22): MCAM, UBE2J1, KIF1B, FEM1C, IL33R, CPEB3, KL, SRGAP1, KAT2A, AP3B2, H1-6, ITGB3BP, H3-3B, ACVR1B, ABCA1, HS2ST1, PPARG, LRRN1, SYCP2, CNR1, PRPF39, SOCS5

Column: pone.0086619.pdf-1-Unnamed_13
Genes (16): ITPKC, SAMSN1, HPGD, ANGPTL7, ZNF558, DNAJB7, ZNF718, SLC60A1, TMEM119, ZNF500, ZNF396, MCEMP1, CNGA4, ZNF708, TMED8, CCDC62
